Paper: PMC12241126
Source: Rummagene, which extracts columns of genes from supplementary tables. Genes are given as human symbols even where the study used another organism, and not in the table's order.

Column: 40615_2024_Article_2070.nxml--
Genes (17): RPS17, RPS18, RPS29, RPS5, RPS19, RPS23, RPS21, RPS16, PSMD1, RPS20, RPS25, RPS15, RPS13, RPS27, RPS28, RPS24, RPS26
